Gene lists read by software from the paper's tables and supplementary files (Rummagene). Names were converted to human gene symbols, whatever the organism studied; row order is not kept.

Genes (54): ARID3A ASCL2 BARHL1 BARX2 CDX2 CEBPB CTCF DLX2 EN1 EP300 FOSL2 FOXA1 FOXP1 HAND1 HLTF HOXA10 HOXA3 HOXA5 HOXB13 HOXB7 HOXB9 HOXD8 IK ISL2 JUN LHX3 LHX4 LMO2 MAFF MNX1 MSX1 NKX6-1 NOBOX NRF1 PAX2 PAX5 PAX6 PBX3 PHOX2A POU2F2 POU3F2 PRRX1 PRRX2 RAD21 RFX5 SMC3 SPIB STAT3 SUZ12 TBP TCF12 TFAP2A VAX2 ZEB1
Column: ncomms10635-s7.xlsx-Sheet1-Unnamed_4
Caption: Supplementary Data 6Analysis of co-expression between CDKN2B and TFs with evidence for binding to SNPs in the 9p21.3 locus in LCLs from Africans38. All TFs with evidence for binding to SNPs in the locus are shown, based on HaploReg29 and RegulomeDB37 annotation. Correlation difference P values assess the significance of genotype-dependent co-expression

Genes (37): ARID3A CEBPB CTCF DLX2 E2F4 EP300 FOSL2 FOXP1 FOXP3 GATA3 HLTF HOXB9 IK ISL2 JUN JUND LHX4 LMO2 MAFF MAFK MSX1 NRF1 PAX5 PAX6 PBX3 POU2F2 PUM1 PUS1 RAD21 REST RFX5 SMC3 STAT3 SUZ12 TBP TCF12 ZEB1
Column: ncomms10635-s6.xlsx-Sheet1-Unnamed_1
Caption: Supplementary Data 5Analysis of co-expression between CDKN2B and TFs with evidence for binding to SNPs within the 9p21.3 locus in LCLs from Europeans17. All TFs with evidence for binding to SNPs in the locus are shown, based on HaploReg v229 and RegulomeDB37 annotation. Correlation difference P values assess the significance of genotype-dependent co-expression

Paper: PMC4754340
